Paper: PMC11975071
Gene lists read by software from the paper's tables and supplementary files (Rummagene). Names were converted to human gene symbols, whatever the organism studied; row order is not kept.

Column: pone.0312764.s004.xlsx-M1_M2_geneset-M1_Polarization
Genes (19): CD40, KYNU, IRF1, CD86, IL1B, CCR7, IL6, CXCL9, IDO1, CXCL10, CD80, MARCO, FCGR1A, CCL5, NOS2, CXCL11, IL1A, IRF5, TNF

Column: pone.0312764.s004.xlsx-M1_M2_geneset-M2_Polarization
Genes (46): PDCD1LG2, WNT7B, CD274, TGFB2, ARG1, FASLG, MARCO, IL1R2, TNFSF8, CD200R1, IL1RN, VEGFC, CCL18, TGFB1, CCL24, MMP9, CCL20, TGFB3, VEGFD, LYVE1, IRF4, IL10, CD163, MMP19, MSR1, EGF, CTSD, IL4R, MMP14, TNFSF12, CCL4, ARG2, MRC1, CSF1R, VEGFB, FCER2, CCL22, CTSB, CCL13, CLEC7A, CCL17, CTSA, VTCN1, VEGFA, CD276, FN1

Column: pone.0312764.s004.xlsx-M1_M2_geneset-Pro_inflammatory
Genes (10): CCL7, CCL2, TNF, IL1B, CCL13, CCL5, CCL8, CCL17, CCL22, CCL3

Column: pone.0312764.s004.xlsx-T_cyto_exh_treg_geneset-doi_10_1136_gutjnl-2021-325915
Genes (81): SNRPB, TNFRSF9, CD27, ITM2A, PSMB3, PDIA6, TOX, CXCR6, SIRPG, TNFRSF18, PRDX3, HLA-DRA, ACP5, SIT1, PDCD1, ENTPD1, STMN1, CD82, LAG3, CCND2, RGS2, TNFRSF1B, CD63, ANXA5, IGFLR1, CTLA4, TIGIT, HMGN1, CD7, IDH2, RGS1, PHLDA1, GZMB, MYO7A, HAVCR2, FABP5, DNPH1, ISG15, BST2, SAMSN1, SARDH, CDK2AP2, RBPJ, PSMD8, VCAM1, FKBP1A, NDFIP2, APOBEC3C, FASLG, CTSD, IFNG, CKS2, RANBP1, TPI1, TNIP3, GPR25, PTTG1, GALM, KRT81, CD38, DDIT4, ATP6V1C2, DUSP4, COX5A, UBE2L6, PRDX5, LAYN, KRT86, CXCL13, ITGAE, HLA-DRB5, RAB27A, CCL3, DYNLL1, SNAP47, COTL1, PARK7, IFI35, SYNGR2, PSMC3, PSMD4

Column: pone.0312764.s004.xlsx-T_cyto_exh_treg_geneset-Unnamed_2
Genes (12): CTSW, NKG7, KLRK1, GZMB, GZMA, KLRB1, KLRD1, IFNG, GNLY, PRF1, CST7, GZMH

Column: pone.0312764.s004.xlsx-T_cyto_exh_treg_geneset-Unnamed_3
Genes (13): HLA-DMA, CCL4, GZMK, CCL2, HLA-DMB, ICOS, CCL3, CXCL10, CXCL9, HLA-DOA, IRF1, HLA-DOB, CD8A

Column: pone.0312764.s004.xlsx-T_cyto_exh_treg_geneset-Unnamed_4
Genes (13): CD8A, CD4, CXCL9, GZMB, GZMA, EOMES, PRF1, ICOS, TNF, CXCL10, CTLA4, IFNG, FOXP3

Column: pone.0312764.s004.xlsx-T_cyto_exh_treg_geneset-Unnamed_5
Genes (8): REL, CCR8, FOXP3, CTLA4, TGFB1, IKZF2, ADORA2A, TNFRSF9
